Source: Rummagene, which extracts columns of genes from supplementary tables. Genes are given as human symbols even where the study used another organism, and not in the table's order.

Genes (21): ALKBH5 FMR1 FTO HNRNPA2B1 HNRNPC IGF2BP1 IGF2BP2 IGF2BP3 LRPPRC METTL14 METTL3 RBM15 RBM15B VIRMA WTAP YTHDC1 YTHDC2 YTHDF1 YTHDF2 YTHDF3 ZC3H13
Column: 41598_2023_Article_33891.nxml--Id
Caption: genes and patient outcomes, survival outcome data were extracted after pooling the TCGA and GSE4**1**  Univariate Cox regression analyses of 21 m6A regulator genesMETTL3METTL14WTAPVIRMAZC3H13RBM15RBM15BYTHDC1YTHDC2YTHDF1YTHDF2YTHDF3HNRNPCFMR1LRPPRCHNRNPA2B1IGF2BP1IGF2BP2IGF2BP3FTOALKBH5

Paper: PMC10126108
